Paper: PMC13508624
Source: Rummagene, which extracts columns of genes from supplementary tables. Genes are given as human symbols even where the study used another organism, and not in the table's order.

Column: v1.xml-Table-Antibodies
Genes (7): POU2F3, DCLK2, HCK, CDX2, CDH1, MUC2, FYB1
